Paper: PMC8939082
Gene lists read by software from the paper's tables and supplementary files (Rummagene). Names were converted to human gene symbols, whatever the organism studied; row order is not kept.

Column: 12864_2022_8434_MOESM1_ESM.xlsx-Table_S5-Unnamed_4
Caption: In this study, we sampled a total of 5**1**  Additional file 1: Table S1: Sample information for each chicken (72 individuals) used in this study. Table S2. Chromosome-length and number of detected variants before and after filtering. Table S3. Mean number of ROHs longer than different classes (Kb).Table S4. Summary diversity results. Proportion of polymorphic SNPs (PN ), Observed heterozygosity (Ho), Expected heterozygosity (He), and average inbreeding coefficient (F) for each studied group. Table S5: Positively selected genes (top %5) identified between indigenous group and White-Leghorn identified by FST method. Table S6. Positively selected genes identified by top 1% highest log2 (θπ·Native-ecotypes/θπ·White-Leghorn). Table S7. Positively selected genes (top %5) identified by FST method between indigenous group and Arian. Table S8: Positively selected genes identified by top 1% highest log2 (θπ·Native-ecotypes/θπ·Arian). Table S9. Overrepresented GO categories among genes showing high Fst values between indigenous group and White-Leghorn. Table S10. Overrepresented GO categories among genes showing high log2 (θπ·Native-ecotypes/θπ·White-Leghorn). Table S11. Overrepresented GO categories among genes showing high Fst values (indigenous group versus Arian). Table S12. Overrepresented GO categories among genes showing high log2 (θπ·Native-ecotypes/θπ·Arian)
Genes (759): AAGAB, AAK1, ABCC8, ACAP2, ACER1, ACSBG1, ACSM5, ADAMTS17, ADCY1, ADGB, ADGRL2, ADI1, ADIPOQ, ADORA1, ADORA2B, ADPRH, ADPRS, ADRA1B, ADRA2C, ADRM1, AFDN, AGRP, AGTR1, AHCTF1, AHSA1, AK4, AKAP6, AKT3, ALG5, AMFR, ANAPC10, ANP32B, ANTXR1, AP1M1, APLNR, APOB, APOD, ARAP2, ARFGAP2, ARFGAP3, ARFGEF1, ARFGEF2, ARHGAP12, ARHGAP25, ARHGEF26, ARID3B, ARPC1B, ARSJ, ASCC2, ASMTL, ASPN, ASRGL1, ASTN2, ATF6, ATL1, ATP5F1D, ATP6V0D1, ATP6V1H, ATXN7, B3GLCT, BABAM2, BANP, BAP1, BBOX1, BBS7, BCL11A, BDH1, BEGAIN, BHLHE22, BLMH, BMPER, BRCA2, C1QTNF2, CAB39, CABP7, CACNG1, CACNG3, CACNG4, CAD, CADM1, CADM2, CALR3, CAMK2D, CAMKMT, CAPS2, CAPZA3, CARD11, CASTOR1, CCAR1, CCDC157, CCDC89, CCNA2, CCND2, CCNDBP1, CCNJL, CCNK, CDC40, CDH10, CDH12, CDH3, CDH4, CDK10, CDK13, CDK14, CDKAL1, CDS2, CENPP, CEP44, CEPT1, CERS3, CFAP99, CFDP1, CFL2, CGN, CHAC1, CHD2, CHERP, CHMP1A, CHP1, CHRM3, CHRM4, CHST1, CHST11, CHTF8, CIB3, CINP, CIP2A, CLCC1, CLDN1, CLK3, CLP1, CLPTM1L, CNMD, CNOT1, COL18A1, COL19A1, COL21A1, COL4A1, COL8A1, COL8A2, COL9A3, COMMD4, COPS5, CPAMD8, CPB1, CPD, CPE, CPNE7, CPZ, CREB3L1, CRIM1, CRY2, CRYBA4, CRYBB1, CSE1L, CSMD1, CTR9, CYB5A, CYB5B, CYP11A1, CYP7B1, DAAM2, DACH1, DACT2, DCLK3, DCN, DDHD1, DEDD, DEF8, DERA, DGKZ, DHX36, DIAPH3, DLC1, DLG1, DLK1, DNAH1, DNAJA4, DNAJC10, DNAJC15, DNAJC3, DNAJC5G, DNAJC6, DNAL1, DNMT3A, DOCK2, DOCK9, DPEP1, DPYSL2, DRAM2, DRC4, DSE, DTHD1, DYDC1, DYNLT2, E2F5, ECM2, EDC3, EEPD1, EFNB2, EGF, EGFR, EIF3B, EIF4G2, ELFN1, ELMO1, ELP3, EMILIN3, ENOX1, EPB42, EPC1, EPHA3, EPM2A, EPS15L1, EPSTI1, ERBB4, ERMARD, ESRRG, ETF1, EXOSC3, EXOSC9, EYA2, F2RL3, FAAP24, FAM135A, FAM149A, FAM162B, FAM171A1, FAM174B, FAM217B, FAM32A, FANCA, FANCM, FAT1, FAT3, FBXO30, FBXO40, FBXO8, FBXW11, FERMT2, FHOD3, FKBP3, FNDC4, FNDC7, FOXI1, FRMD1, FRY, FTH1, FTO, FYN, FZD1, FZD3, GABRA1, GABRB2, GABRG1, GABRP, GAL3ST1, GALNT18, GAP43, GAREM1, GATA5, GFI1, GFPT1, GFRA2, GINM1, GNAO1, GNPDA2, GOLGA4, GOSR1, GOT2, GPC5, GPHN, GPN1, GPR141, GPR149, GPR157, GPR39, GPR55, GPR78, GPRC6A, GPSM2, GRB10, GRIN2A, GRK4, GRM1, GSTK1, GUCY1A2, HAS3, HELZ, HENMT1, HEPH, HERC4, HERPUD2, HHIP, HLCS, HMGCLL1, HORMAD2, HPCAL4, HPS4, HRH3, HS1BP3, HS3ST1, HS3ST4, HS3ST5, HS6ST1, HSD11B2, HSPA9, HSPH1, HTR7, HTT, ID4, IDH3A, IFT54, IGF1R, IGFBP3, IGSF3, IKZF2, IL3, INO80, IRF1, ISM2, ITCH, ITM2C, ITSN2, JAK1, KATNA1, KCNB1, KCNIP1, KCNJ11, KCTD12, KCTD3, KHDRBS2, KIAA1217, KIF14, KIF25, KIF5B, KIF6, KLF10, KLF12, KLHL1, KLHL28, KPNA7, KRR1, KSR1, LAMA4, LANCL2, LANCL3, LARGE1, LARGE2, LAS1L, LATS1, LDAH, LEPR, LEPROT, LGR4, LHX4, LMBRD1, LMO7, LMX1B, LPIN1, LRP11, LRP12, LRP1B, LRPAP1, LRRC55, LSAMP, LSM14B, LUM, LYPD6, LYPD6B, MACF1, MAD1L1, MAML2, MAMLD1, MAP3K5, MAP3K9, MAP4K5, MAP7, MAP7D1, MAPK13, MAPRE3, MATCAP2, MBNL2, MCHR2, MCPH1, MCTP2, MCUR1, MDGA1, MDK, MED19, MELTF, MEMO1, METTL14, METTL4, MID2, MIDEAS, MIDN, MIPEP, MMADHC, MME, MMS22L, MOCS1, MOK, MPC1, MPLKIP, MPV17, MRGBP, MRM2, MRPL51, MRPL9, MSANTD1, MSN, MTFP1, MTG2, MTHFD1, MTHFD1L, MTMR3, MTNR1A, MYBPH, MYCBP2, MYO16, MYO1F, N4BP2L1, NBAS, NCAPD2, NCOR1, NCOR2, NDC80, NDST4, NDUFA10, NECTIN1, NEFL, NEFM, NEIL1, NF2, NFAT5, NFU1, NHSL2, NIP7, NIT1, NME8, NMT2, NOS2, NOTCH2, NPM1, NPSR1, NRP1, NRXN3, NSMCE2, NT5C1A, NT5DC1, NTNG1, NTSR1, NUBP1, NUCB2, NUDT1, NUDT21, NUP93, OGN, OLAH, OLFML2B, OMD, OPHN1, OSBP2, OSBPL2, OSR2, OTC, OTOS, P2RX3, P3H2, PABPC4, PACRG, PACS2, PACSIN2, PACSIN3, PARD3, PARP3, PCBP4, PCCA, PCDH1, PCDH8, PCMT1, PCNA, PCNX1, PCSK2, PDAP1, PDE1A, PDE1C, PDIA5, PDS5B, PDZK1, PES1, PEX16, PEX7, PFDN2, PGPEP1L, PHF10, PHF2, PHF20, PHF21A, PHLPP1, PIGZ, PIK3C2G, PINX1, PLA2G15, PLCG1, PLCZ1, PLD5, PLEKHG1, PLOD2, PNPLA4, POP1, PPIE, PPIL4, PPM1E, PPP1R3D, PPP6R3, PRDM5, PREPL, PREX1, PRICKLE2, PRKD1, PRKG1, PRKN, PRL, PRNP, PROM2, PROX1, PRPF38B, PRRG1, PRSS12, PSMA7, PSMB4, PSMD6, PSMD7, PSME4, PSMG3, PTH1R, PTPRQ, PTTG1IP, QKI, QSOX1, RAB32, RALA, RALGAPA1, RALY, RASSF2, RBBP6, RBFOX1, RBKS, RBM5, RCOR1, RDH14, RFX6, RFXAP, RGS7, RIDA, RMDN1, RMND1, RNF182, RNF215, RNF216, ROGDI, RORC, RPAP2, RPL13, RPN2, RPP38, RPS6KA2, RPS7, RRH, RSU1, RTN4R, RTN4RL2, RXFP2, RYR3, S100A10, SASH1, SCCPDH, SCG3, SCNN1A, SDHB, SEC22B, SEC63, SEMA3G, SEMA5A, SEMA7A, SERPING1, SETD3, SETD6, SF3A1, SF3B5, SFRP4, SFT2D1, SH2D1B, SH3BP4, SH3PXD2B, SIN3B, SKIC8, SLA2, SLAIN1, SLC12A3, SLC16A7, SLC19A1, SLC25A24, SLC25A6, SLC26A8, SLC30A4, SLC35C1, SLC35E1, SLC35F5, SLC45A1, SLC4A10, SLC4A11, SLC4A1AP, SLC5A6, SLC6A18, SLC6A4, SLC7A9, SLCO4A1, SLIT3, SLITRK6, SLU7, SMAD3, SMAD9, SMC6, SMCHD1, SMOC2, SMPD3, SMURF1, SNTB2, SNX27, SNX6, SNX8, SPAG16, SPDL1, SPG7, SPIRE2, SPP2, SPSB1, SPTLC2, SRD5A2, SRPK1, SRPX, SRRD, SS18L1, SSRP1, ST3GAL6, ST8SIA2, STAC, STAU1, STC1, STK10, STK11, STK3, STOML1, STRA6, STXBP3, STXBP5, SUCLG2, SUGCT, SULF2, SUPT7L, SVIL, SYCP2, SYNE2, TAF4, TAPBPL, TBC1D22B, TBX20, TBXT, TCF25, TDRD15, TDRKH, TECPR2, TEKT2, TEKT5, TENM2, TERT, TFEC, TFIP11, TGM3, TGM6, THRAP3, TIMM10, TIMMDC1, TLR3, TLX3, TMEM132B, TMEM184A, TMEM230, TMEM38A, TMEM65, TMIGD1, TMTC2, TNFRSF19, TNIP3, TNRC6A, TOP1, TPCN2, TPM4, TPST2, TRAF3, TRAF3IP2, TRAPPC12, TRAPPC3, TRIB1, TRIM29, TRIM37, TRIM54, TRPC3, TRPM2, TRPM8, TSPEAR, TTC19, TUFT1, TUSC3, TXNRD1, UBE2G2, UBR5, UBTD2, UFL1, UGT8, UNC93A, UQCR10, USP40, UTP4, UTRN, VAV3, VIPAS39, VMO1, VPS13B, VPS41, VPS9D1, VSNL1, VWC2, WASHC5, WDR47, WWOX, WWP1, WWP2, YIPF6, YIPF7, YPEL4, ZBTB2, ZC3H12B, ZDHHC5, ZHX3, ZMAT5, ZMYND8, ZNF276, ZNF414, ZNF438, ZNF512, ZNF839, ZNFX1, ZP3, ZPBP, ZSWIM7

Column: 12864_2022_8434_MOESM1_ESM.xlsx-Table_S6-Unnamed_4
Genes (268): ABHD12B, ACAP2, ACTB, ACTG2, ACTN1, AFDN, AFG2B, AHCTF1, AKT1, ALB, ALDOB, AMMECR1L, AMPD3, ANAPC10, ANGEL2, ANXA5, APOA1, APOD, ARCN1, ARF1, ARFGAP2, ARFGAP3, ARHGAP12, ARHGEF38, ARID3B, ASRGL1, ATP13A4, ATP1A1, ATP5F1A, ATP5F1B, ATP6V1D, ATXN10, B3GLCT, BAP1, CAD, CALB1, CALB2, CALM1, CAPS2, CAPZA2, CBLB, CCNDBP1, CD276, CD4, CHMP4B, CHP1, CKB, CLK3, COL21A1, COL2A1, COPS4, COX10, CPE, CTR9, CTTN, DAAM2, DACT2, DAP, DNAH1, DNAH8, DNAJC15, DSTN, DYDC1, ECHDC2, EIF4G2, ENO1, ENO2, ENOX1, EPB42, EPC1, EPSTI1, ERP29, ESR2, EXOSC3, FBLN1, FH, FKBP3, FNDC1, FRMD1, FYN, GABRG1, GALNT18, GAP43, GAPDH, GLIPR1, GLIPR1L1, GLUL, GMFB, GNAT1, GNB1, GOT2, GPHN, GPR162, GPR174, GSK3B, GSN, GTPBP6, HAUS3, HBG2, HEBP1, HEBP2, HHIP, HMGCL, HNRNPA2B1, HORMAD2, HPCAL1, HS6ST1, HSP90AB1, HSP90B1, HSPA1A, HSPA5, HSPA8, HSPB1, HSPD1, HSPH1, HTATIP2, IDH2, IFT54, IKZF2, IL3, IL5, IPMK, IRAG1, IRF1, ITGB1, ITM2A, ITPRID2, JMJD4, KCNMA1, KIF25, KIF5B, KIF6, KLHL28, KRR1, LARGE1, LDHA, LDHB, LIN7B, LMNB1, LMNB2, LYPD6, LYPD6B, LYVE1, MAT1A, MAT2B, MCUR1, MDH1, MDH2, MESD, MIS18BP1, MMADHC, MOCS1, MPV17, MPZL1, MTHFD1, MTMR3, MTRF1, MYL2, MYL3, MYOD1, NALCN, NAP1L1, NBEA, NCALD, NDNF, NDUFV2, NEDD9, NEFL, NEFM, NIN, NME2, OLFM4, OPA1, OSBPL8, P3H3, PACSIN2, PACSIN3, PARP3, PCDH15, PDCD10, PDIA5, PDK1, PFN2, PGAM1, PGK1, PHB1, PKM, PLCXD1, PODN, POLR2D, POR, PPA2, PPP1CB, PPP1R1C, PPP2CB, PRDM5, PRDX6, PRKAR2B, PRPF39, PSMA7, PSMD14, PSMG2, PTPN2, PYGL, RAB18, RAP1A, RGS5, RNF182, RPS6KC1, RPSA, RRM2, RTN4R, SAP130, SCCPDH, SCEL, SCP2, SEH1L, SELP, SEMA3G, SERPINH1, SLAIN1, SLC30A4, SLC35F1, SLC38A3, SMOC2, SNAP25, SNAP47, SNCA, SOD1, SPAG16, SRD5A2, STAG3, STMN1, STUB1, STYXL1, SVOPL, TECTB, TENM2, TF, THY1, TMEM120A, TNIP3, TPI1, TRAF3IP2, TRIM24, TRIM9, TSPAN14, TTC7A, TUBB1, UBE3C, UBL7, UCK2, UGGT1, USP40, VCP, VDAC1, VDAC2, VSNL1, WAPL, WBP4, YWHAB, YWHAE, YWHAG, YWHAH, YWHAQ, YWHAZ, ZNFX1, ZYG11B

Column: 12864_2022_8434_MOESM1_ESM.xlsx-Table_S7-Unnamed_1
Genes (692): ABCC3, ABCF2, ABCG5, ABCG8, ABHD8, ACAT1, ACOX2, ACSL3, ADAMTS17, ADAMTS20, ADARB2, ADGRB1, ADGRD1, ADH5, AGPAT5, AHRR, AIG1, AK4, AKAP1, ALG2, ALKBH3, ALS2CL, AMDHD1, AMPD1, ANGEL1, ANGPT1, ANGPT4, ANGPTL1, ANK3, ANKEF1, ANKRD40, ANKS6, ANO1, ANO2, ANO3, ANO5, ANO6, AOAH, AP1S3, AP5Z1, APOA1, APOA4, AQP4, ARAP2, ARHGEF6, ARID5B, ARMC1, ARMC8, ARR3, ARRDC2, ARSJ, ASCC2, ASIP, ASPM, ASTN1, ATM, ATP1B3, ATP2B1, ATP5F1C, ATP6V1D, ATXN10, AVEN, B4GALT6, BABAM2, BBOX1, BCAS2, BCLAF1, BDH2, BDKRB2, BDNF, BEGAIN, BEND7, BHLHE23, BLVRA, BMF, BMP2K, BORCS5, BRINP2, BROX, BRS3, BUD13, BZW1, C1QTNF2, C2CD2L, C2CD5, CABP7, CACHD1, CACNG1, CACNG4, CAMK1D, CAMTA1, CASP7, CASZ1, CAVIN4, CCDC102B, CCDC6, CCDC91, CCM2L, CCND2, CCNJL, CD40LG, CD83, CD9, CDC123, CDC42BPA, CDCA7, CDCA7L, CDH18, CDH19, CDH7, CDH9, CDK1, CDKN2C, CDON, CDPF1, CELF2, CEP128, CHEK1, CHGA, CHIC2, CHPT1, CHRM5, CHST9, CIRSR, CISD2, CLIP2, CNOT10, CNTN3, COG3, COL9A3, COMP, CORO1C, COX7A2L, CPA6, CREBL2, CRLF1, CRTC1, CRYL1, CSDE1, CSMD1, CSRNP3, CTTN, CUL5, CYCS, CYP46A1, DACH2, DBX1, DBX2, DCAF13, DCLK3, DCLRE1A, DENND2C, DENND4A, DGKI, DHTKD1, DKK2, DLK2, DLST, DMRTA2, DNAH1, DNAJC24, DNAJC6, DNER, DPAGT1, DRAM1, DSG2, DUSP10, DUSP15, DUSP6, EBF1, ECHDC3, EEF1AKMT1, EEPD1, EFHC1, EI24, EIF2AK4, EIF2B2, EIF2S1, EIF5, ELL, ELP3, EMC7, EML4, EPS15, ERC1, ESF1, ETFDH, EXT2, EXTL3, EYA4, EZH2, F13B, FABP6, FADD, FAF1, FAM107A, FAM110A, FAM3D, FANCF, FAR2, FARP1, FARS2, FARSB, FAT4, FBLN1, FGF23, FGF6, FGL1, FIBIN, FICD, FKBP1A, FKBP8, FMN1, FNDC3A, FNIP2, FOXA1, FOXK1, FOXRED1, FSIP1, FSTL4, FZD3, GALNT13, GAS2, GATA3, GDF10, GDF2, GFOD1, GID8, GLIPR2, GLS, GLT8D2, GNAT3, GNPTAB, GPATCH2, GPHN, GPM6A, GPR155, GPR176, GREM1, GRIA4, GRIN2C, GRK7, GRM8, GSTZ1, GTF2A1, GTF2IRD1, H2AC21, HABP2, HADHA, HADHB, HAL, HBS1L, HCFC2, HDAC4, HDAC9, HDDC2, HECW1, HELZ, HERC4, HHAT, HHIPL1, HHIPL2, HIPK2, HMBOX1, HMBS, HMGA2, HS3ST5, HSD17B12, HSP90B1, HSPH1, HYLS1, IFI30, IGF1, IGFBP3, IL17D, IL1RAPL1, IL5, IMMP1L, ING4, INPPL1, INSR, INTS9, IRAK4, IRF9, ITGB8, ITIH2, ITIH5, ITPK1, JAK1, JARID2, JUND, KATNBL1, KCNA6, KCNE4, KCNG3, KCNJ16, KCNJ2, KCNJ3, KCNJ5, KCNK16, KCNK17, KCNK9, KCNQ3, KCNQ5, KCTD6, KIAA1549, KIF13A, KIF18A, KIF1B, KIF6, KIN, KITLG, KLC4, KLF6, KLHDC3, KLHL26, KLHL4, KLHL42, KXD1, LANCL2, LCLAT1, LEPR, LEPROT, LGR4, LIN7C, LRBA, LRP5, LRPPRC, LRRC28, LRRC73, LRRIQ1, LSM4, LTA4H, LUC7L3, LYSMD4, MACC1, MALRD1, MAP3K5, MAP7, MARK3, MATCAP2, MBNL2, MBOAT1, MCM10, MCM3, MCTP2, MCUR1, MEA1, MEF2A, MEGF11, METTL15, MFHAS1, MIA3, MIPOL1, MKKS, MKLN1, MLH1, MLH3, MLIP, MLLT10, MMP16, MMP27, MMP7, MMS22L, MND1, MOGAT1, MON2, MOS, MPV17L2, MRPL2, MRPL32, MRPL34, MSI2, MSMB, MSRB3, MTFR2, MTTP, MYB, MYBBP1A, MYBPC1, MYLK2, MYO10, MYO1B, MYOCD, NABP1, NAF1, NAV3, NCAM2, NELL1, NELL2, NF1, NF2, NFYB, NGB, NHERF1, NISCH, NME8, NMU, NOC4L, NOL7, NPAT, NPSR1, NR2F2, NR2F6, NRAP, NRAS, NRN1, NRXN1, NRXN3, NUDT5, NUDT6, NUFIP1, NUP153, NUP37, NYAP2, OMG, OPTN, OSBPL3, P2RY4, PACS1, PAK1IP1, PALS1, PANK4, PAPSS1, PAQR3, PAQR8, PARD3, PARP12, PARPBP, PCBD2, PCM1, PCSK2, PDE4C, PDE7B, PDGFD, PDHB, PDRG1, PDZD11, PER3, PEX11G, PEX14, PEX7, PFKFB3, PHYH, PIM3, PITX1, PKDCC, PLAG1, PLCB1, PLCB4, PLXNA4, PMCH, PNOC, POC1B, POLR1C, POLR1F, PPARA, PPFIA1, PPID, PPP2R5D, PRKAR2A, PRKCQ, PRKG1, PRL, PRMT3, PRMT8, PSMF1, PTHLH, PTK7, PTPRT, PUS1, PUS3, PUS7L, PWWP2A, PXK, PYGB, RAB10, RAB11A, RAB37, RAB3A, RAD21L1, RAD51AP1, RAD52, RALGPS2, RALY, RALYL, RAN, RAP2A, RAPGEF4, RASA2, RASAL2, RASGRP1, RAVER2, RBM17, RBP3, RBP7, REPS2, RETREG1, RFC3, RFXAP, RHOBTB1, RIBC2, RIMBP2, RIMS2, RNF11, RNF144B, RNF145, RNF152, RNF182, RNF7, ROBO2, RPS20, RPS6KA2, RRP36, RSPO4, RTKN2, RUNX1T1, RXFP1, RYR3, SAR1B, SART3, SATB2, SCG2, SCRN3, SCRT2, SDCBP2, SDK1, SEC16B, SEC61A2, SEC61B, SELENOI, SEMA3C, SEPHS1, SEPTIN7, SERTAD4, SFMBT2, SFRP4, SFSWAP, SGK1, SH3BP4, SHROOM2, SIK2, SIK3, SIKE1, SIRT5, SLC17A6, SLC17A9, SLC22A15, SLC25A21, SLC25A30, SLC35D3, SLC38A12, SLC52A3, SLC5A12, SLC6A5, SLC7A13, SLCO3A1, SLITRK6, SLU7, SMAD9, SMARCD3, SMC1B, SNAP25, SNPH, SNRPF, SNX13, SNX14, SOX5, SP8, SPATA4, SPINK6, SPINK7, SPNS2, SPOCK3, SPON1, SPRED1, SPTLC3, SRF, SRP14, SRPRA, SSH1, ST8SIA6, STAM, STARD3NL, STAT1, STON2, STT3A, STX2, SV2B, SVIP, SYCP1, SYCP3, SYNE3, SYNM, SYT14, TAF1A, TAF3, TAFA5, TARS3, TBX3, TBXAS1, TCF15, TCF3, TCFL5, TEAD4, THBS1, TIGAR, TINAG, TJAP1, TMEM117, TMEM119, TMEM131L, TMEM196, TMEM26, TMEM59L, TMEM63C, TMEM64, TMPRSS15, TNKS, TNNC1, TNS1, TNS3, TOB1, TPK1, TPX2, TRDMT1, TRERF1, TRIM2, TRIM33, TRIM71, TRIP12, TRMT10A, TRPC5, TSHB, TSHR, TSHZ1, TSHZ2, TSLIG3B, TSPAN19, TSPAN9, TTC38, TTC39A, TTC6, TTLL5, TWF1, TWF2, TXNRD1, TYR, UBA52, UBE2D3, UBE2E3, UBE4B, UBLCP1, UGP2, ULK1, UPF1, UPF2, UPK3A, UQCR10, USP15, USP25, USP6NL, USP7, VAMP3, VGLL1, VGLL3, VIM, VOPP1, VPS11, VPS54, VWF, WDR17, WDR82, WFIKKN2, WIF1, WIPF1, WNK1, WNT7B, WSB1, XDH, XKR7, XPO4, XPO5, YIPF3, ZFAND4, ZFYVE26, ZMAT5, ZNF365, ZNF384, ZNF395, ZNF622, ZPR1

Column: 12864_2022_8434_MOESM1_ESM.xlsx-Table_S8-Unnamed_1
Genes (170): ACAT1, ACSL3, ADGRL3, ALG2, ALS2CL, AMPD1, ANKEF1, ANTXRL, ARHGEF38, ASCC2, ATAD1, ATM, ATP6V1D, ATXN10, BCAS2, BIRC5, BMF, BMPR1B, BRINP2, C2CD5, CACNA2D1, CASP7, CCDC85C, CCNK, CDC123, CHPT1, CNOT10, CNTF, COMP, CRTC1, CSDE1, CTTN, CYP46A1, DAAM2, DCLRE1A, DENND2C, DERA, DHTKD1, DKK2, DLC1, DNAH1, DNER, DRAM1, DTX4, DYNC2LI1, DZANK1, ECHDC3, ECT2, EEF1AKMT1, EIF2AK4, EIF2S1, ERC1, ERG, ESD, FAF1, FAT4, GALNT1, GALNT13, GDF10, GDF2, GLIPR2, GLT8D1, GNAL, GNL3, GNPTAB, GPHN, GPR174, HABP2, HCRTR2, HDAC9, HIPK2, HMGA2, HSPH1, HTR2A, IFT88, IRF1, ITM2A, JMJD1C, JMJD4, KCNJ3, KCNJ5, KIAA1549, KIF13A, KIF1B, LARGE1, LRCH1, LRFN2, LZIC, MALRD1, MBNL2, MFHAS1, MIPOL1, MKLN1, MLIP, MOGAT1, MSRB3, MYBBP1A, MYBPC1, MYL3, NCAM2, NCEH1, NF2, NOL7, NPAT, NRAP, NRBF2, NUDT5, OPTN, OVOL2, PALLD, PALS1, PAPSS1, PAPSS2, PLAG1, PLCB4, PLEK2, PLEKHH2, PLEKHS1, PLXDC2, PLXNA4, PODXL, POLR1C, POLR3F, PPA2, PRKD1, RALBP1, RANBP9, RAP2A, RBM17, RBP3, RBP7, RELN, RHOBTB1, RNF182, RPL29, RPS20, RTKN2, SACK1B, SEC61B, SIKE1, SIRT5, SLC26A5, SLC37A1, SLC9A9, SNAP47, SPCS1, SPOCK3, SRP14, ST8SIA1, SYCP1, SYCP3, TINAG, TJAP1, TNNC1, TRIM71, TRIP12, TSHB, TSPAN2, TTLL5, UBASH3A, UBE4B, UBLCP1, UQCR10, WDR82, XPO5, ZFAND4, ZFP91, ZMAT5, ZNF365, ZNF488

Column: 12864_2022_Article_8434.nxml--Selected_comparative_model
Caption: protein-coding genes in windows with high FST (5% cutoff) and log2 θπ ratio values (**1**)  Candidate genes putatively selected by two statistical methods (FST and log2 θπ ratio and) affecting heat stress and immune responses traits in indigenous chicken ecotypesNative ecotypes – White-Leghorn lineAHSA1HSPH1DNAJC10DNAJC6DNAJC15DNAJC5GDNAJA4IL3IL13IRF1log2(θπ·Native/θπ·Commercial) (top 1%)HSPD1NBEAHSP90B1HSP90AB1HSPA5HSPB1HSPA8IL5Native ecotypes- Arian lineDNAJC24PLCB4
Genes (20): AHSA1, DNAJA4, DNAJC10, DNAJC15, DNAJC24, DNAJC5G, DNAJC6, HSP90AB1, HSP90B1, HSPA5, HSPA8, HSPB1, HSPD1, HSPH1, IL13, IL3, IL5, IRF1, NBEA, PLCB4
